Source: Rummagene, which extracts columns of genes from supplementary tables. Genes are given as human symbols even where the study used another organism, and not in the table's order.

Genes (8): TP53, TGFBR2, ERBB2, BRAF, PIK3CA, APC, KRAS, FBXW7
Column: oncotarget-06-16059.nxml--Gene
Caption: somatic DNA mutations of eight genes selected for their importance in colorectal cancer (Table **3**)  Somatic DNA mutations of primary tumors from stage III patientsPat-1APCFBXW7TGFBR2PIK3CAKRASBRAFERBB2TP53

Paper: PMC4599256
